Paper: PMC11442741
Gene lists read by software from the paper's tables and supplementary files (Rummagene). Names were converted to human gene symbols, whatever the organism studied; row order is not kept.

Column: 41537_2024_Article_499.nxml-Table_3-Unnamed_0
Genes (5): SLC10A4, PRB3, C6orf47, BAG6, CLIC1
